Paper: PMC8360640
Gene lists read by software from the paper's tables and supplementary files (Rummagene). Names were converted to human gene symbols, whatever the organism studied; row order is not kept.

Column: CAC2-41-642.nxml--Protein
Caption: Gene alternations in human PDAC samples are also linked to PNI (Table **2**)  Gene and noncoding RNA abnormalities associated with PNI in PDACAFAP1‐AS1ARHGDIBKIF14MIR429RHOCTMEM238L
Genes (24): CDH1, BIRC5, VGF, WASL, L1CAM, SDC3, LRP1, CD74, MDK, COL6A3, PODXL, PTN, SDC2, CXCR4, HPGD, SNCG, CADM4, TIMP2, POP1, MYC, MYBL2, FAS, CTHRC1, CCND1
